Paper: PMC8535175
Gene lists read by software from the paper's tables and supplementary files (Rummagene). Names were converted to human gene symbols, whatever the organism studied; row order is not kept.

Column: pone.0258797.s005.xlsx-string_interactions-node1
Caption: and construct PPI network (Fig 3A), for details about PPI calculation in STRING, see **S5 Table**  (XLSX)  Click here for additional data file
Genes (491): CCNB2 CCNE2 STC2 GAGE2A ADIPOQ AMH H3C4 CEP55 SLC6A17 AFP MTNR1B CSPG5 OR13A1 CKB PTGFR H2AC11 NUSAP1 CDT1 E2F7 HOXC4 DKK4 KIF23 HOXC5 MYBPC2 PMEL SPC25 PRND ATP1A2 KRT12 ORC1 CENPU REG3A AMBN EPHA5 FOXM1 GRM5 CYP11B2 DKK1 DLX5 UBE2C GMNN NEFL PRSS1 NMB ARHGDIG SYT2 CDH8 POLQ ADAMTS20 AGTR2 NPHS1 CAPN9 GABRA3 TPX2 KRT20 CTNNA2 GNGT1 CDH18 RAD51AP1 RYR2 CACNA1E CRHR1 CENPK MYH1 DTL FANCI CENPI COL24A1 QRFPR SSX2B CDH24 SSTR3 SERPINB3 CEACAM7 ADRA1D KIF4A EPHA10 KIF11 PBK ACTN2 BUB1 PRC1 CDKN2A CNR1 H4C8 NTM PAK3 NOTUM PLPP2 HOXB13 RRM2 MMP10 CTHRC1 EXO1 CDC45 CLSPN TTK CTRC INSM1 ANLN KLK2 TUBA3C FZD9 PKMYT1 GABRB1 HOXC6 UPK1A SOHLH1 TMEM132A FBXW10 CDH17 CHGA MATN3 CD109 OR51E1 KCNN1 CSPG4 KRT81 MEPE DDX4 CELA3A NTS MMP1 CTRB2 CDCA2 LY6H CHRNA1 GPC3 CCL25 OR1F1 SCG2 GCG NEIL3 WNT3A LEF1 ERCC6L SGO2 CTSV APOA4 LYPD8 CDH13 MKI67 OR2H1 TRIM71 FGF19 DEPDC1B HAVCR1 PPEF1 HMMR EBF1 CDH10 TNNT2 KIFC1 MLANA RACGAP1 PSCA NPFFR2 ADAMTS19 ARHGAP40 PROK1 BMP7 DNAH3 ADRA2C GLDN PTGDS COL22A1 CKAP2L TRIM63 MUC5AC KIF14 DIO2 SBSPON CENPW SPP1 MLN CHGB NCAPG WIF1 GPRC6A GAL3ST1 TUBAL3 LPAR4 AP1M2 TNNI3 RBFOX1 GCNT3 HJURP TRAIP GLP1R OR51E2 ACAN CDH12 FZD10 KREMEN2 CCR3 CXCL5 MUC5B HTR1B H2BC13 CCNF H2AC17 NRCAM ASB11 ADM2 COL4A6 CER1 CDK1 NMNAT2 ARHGAP11B PRSS21 AURKA KIRREL2 MSI1 REG1A CACNA1B ISL1 EPHB2 UNC5A KIF2C KCNH2 GRIN1 ADAM23 BIRC5 NUF2 GNG4 ADAM12 GP2 ARHGAP36 PTH2R CEL OCA2 CSAG1 DCC FABP4 ADAMTS18 MYBL2 FGF3 KCNQ3 EDN3 H2AC25 CCNE1 MDGA1 CENPA BDKRB1 AKR1B10 DRD4 USH1C GABRA2 KIAA0319 BAGE5 GHRHR LPAR3 B3GALT1 NEB OR56A3 GRM4 HCAR1 CELA3B MUC15 SCNN1G F2RL3 CALCA ARHGEF39 MAPK12 MUC12 SPARCL1 CCNB1 LY6K ASIC1 ASB15 COL2A1 CDC20 HOXA7 DEPDC1 SCN1A CCNA2 MSLN KISS1R KIF18A MAEL SOST GALNT5 PCLAF CACNB4 H2BC9 DYNC1I1 BPIFB2 MELK CNGB3 BCAN GRP H3C8 SPC24 CENPM NCAPH CHRNB2 MND1 BLM SNAP91 OR8G5 PTTG1 COL9A1 RXFP4 HTR1F ASPHD1 GRIK2 CYP19A1 RAD51 FGF20 IGF2BP1 OR2B6 EFNA3 TRIM50 PIF1 AQP10 COL11A1 CCL26 NEK2 OR7C1 ADAMTS16 SYT8 CDH7 COMP CCKBR FABP7 E2F1 SCG3 ASF1B GRIA2 APLN TNNC1 TACR1 LCN2 CRH AURKB GIP GRIN2A SH3GL3 FOLR1 TAC3 OPRK1 OIP5 GAD1 HTR2C SST GAL ASB5 LAMA3 DAND5 FANCB DUOX2 TNNT1 COL15A1 ENTPD3 GNAZ GTSE1 FUT2 CDKN3 TNNI2 EYA1 HELLS FANCD2 LPL PITX1 CDCA3 ECT2 CDC25A CDC25C CLDN18 ASB16 FBXO43 CNGB1 SGO1 FOXH1 LIN28A ALOX15B GINS1 ALDH3A1 MCM2 MDGA2 CDCA8 MYBPC1 MUC13 DNAJC6 PLK1 MSH5 MMP9 LYZ E2F8 GAST CHRNA3 DMC1 KIF1A LYPD1 ASZ1 CTRB1 H3C12 SKA1 LHX4 CD177 HTR1D E2F2 PPFIA4 NOTCH3 H1-5 DUOX1 ITPKA SCN4A RLN3 BUB1B CAP2 CKMT1A TACC3 PSMA8 RBP2 DLX6 DLGAP5 H4C5 P2RY4 CENPE PNLIP CPA1 PACSIN1 CACNA2D3 BRS3 TOP2A SOX2 SACK1D PLK4 KRT85 BRSK2 UGT1A10 GAD2 GUCA2A ASPM NTSR2 MAD2L1 KIF15 STIL CHRM1 POU2AF2 IBSP BSND MSH4 GABBR2 CDC7 CBX2 EZH2 KIF5A CDC6 KCNE5 CTSK HOXA6 EME1 ALPI MMP13 COL7A1 GRPR FBXL16 CLPS CENPF ADCY8 GABRG2 CDCA7 LHX3 H2AC16 CNNM1 ALPG CENPL NDC80 H2AC13 CACNA1S SCN5A EGF COX4I2 INPP5J PPY LHX8 ARHGAP11A KIF20A STAR ALDH3B2 KIF18B CDCA5 H3C2 HTR3A CD34 OPN4 MCM10 GPC2 CYP17A1

Column: pone.0258797.s005.xlsx-string_interactions-node2
Caption: and construct PPI network (Fig 3A), for details about PPI calculation in STRING, see **S5 Table**  (XLSX)  Click here for additional data file
Genes (518): PRAC2 COL22A1 SCN4A DKK4 MSH5 VEGFD CENPK CCL25 KRT20 HPSE2 H4C5 NKX3-2 H3C8 SERPINB4 NEB VGF NDST4 GAD2 KRT81 TRIM63 FBXL16 COL7A1 TUBB3 GCG CENPU GTSE1 CDH13 UNC5D HASPIN EGF GAGE1 DEPDC1 CDH17 FOXL2 CEACAM7 TDRD5 CENPI TNNT2 PLK4 PPY MUC12 ADRA2C TP73 FANCI GUCY2C HMMR PSCA CTSV MATN3 OR2H1 TWIST1 HCAR1 PLPP2 PRDM9 GRIK4 AQP8 PROK1 CACNA2D3 QRFPR NTM BUB1B COL9A1 GINS1 LPL KRT85 CTRB1 NRG2 CKAP2L DSCC1 CXCL5 AQP6 CDCA8 UBD CCNB1 NEFM GRPR KIF20A REEP2 RGS20 CHRNA1 OR51E1 HOXD4 KIF11 UTS2R GRIA2 UGT8 SOHLH2 SSTR3 PBK TROAP GNG4 TRDN GLP1R CDC6 EPHA5 APLN ORC6 MAEL MYBL2 LYZ TNNT1 STARD6 TNNI3 HTR3B LYPD1 CCNE2 KIF18B NMRK2 PTTG1 DMC1 SCN1A COL15A1 ORC1 SEMA5B PCLAF TACC3 CDH12 H3C12 SPC25 RASGRF1 HS6ST2 GABRB1 RAD51 DIAPH3 RDH8 OR8G5 BDKRB1 FABP7 CRH SGO2 NPFFR2 CENPF H2BC26 KISS1R CDH8 RLN3 STMN1 CDCA5 TRIM50 CLCNKA LY6H CDKN3 SOX2 MUC15 CENPW HMGA2 FUT9 KCNJ6 HOXC6 UBL4B NUSAP1 PRND ISL1 CDK1 PACSIN1 SMC1B LYPD8 AMBN RECQL4 FGF3 NEFL NRCAM TTK DLGAP5 FBXO43 UBE2U TBX4 CENPM H2BC9 ADAMTS19 CHGB UNC5A SGO1 CEP55 NCAPG BUB1 NKX6-1 RAD54L CHST6 UGT2B11 AURKA PITX2 E2F7 MAPT RAD51AP1 SIX1 RGSL1 KLK2 PNLIP SH3GL3 POU2AF3 SEZ6L2 GAL CTRB2 MYH13 TRIP13 LY6K SNAP91 CDC7 HOXC4 PMEL RHO P2RY4 CHRNB2 MSH4 IBSP LGI3 KIF15 EDN3 MAPK12 GUCY2D HOXC9 OR7C1 COMP SPTA1 KLK3 SPHK1 NEK2 MYBPC1 GPR119 LCN2 EPHB2 OIP5 PRSS21 PTGFR CALCA KREMEN2 THY1 SI TRPC6 GAD1 SIX2 ITPKA TRAIP RBM24 KEL TNNI2 TRIM71 SSX3 CRHR1 CHAF1B CHST5 TYR COL24A1 CDT1 PTH2R CHRM1 H2AC25 GP2 ADM2 LRFN2 STOML3 TAC3 H3C4 SOSTDC1 FBXW10 HOXC5 KIF4A MEPE COL2A1 RXFP4 SYN3 BIRC5 ERCC6L HOXD3 AGTR2 OPRK1 DDX4 CCR3 CDH18 MUC5AC OR13A1 SERPINB3 MUC13 MMP12 DYNC1I1 GRIN1 ECT2 SCN5A CDCA3 UHRF1 UBE2C MMP10 MELK DRD4 PCSK1 RACGAP1 FGF4 CDCA7 CDKN2C CDH24 MYCN NTSR2 MMP13 TICRR GABBR2 HS3ST5 MYH7B MCM10 FANCB HELLS NMB MND1 GPC3 UGT1A7 SCG3 SYT2 RHOV MAGEA12 MMP11 CDC20 CENPL KCNH6 SBSPON SFN FOXM1 REG1B ALPG CDH9 FABP4 MUCL1 CRIPTO BRS3 HTR1B F2RL3 PKMYT1 COX6B2 HS3ST4 OR1F1 GPC2 NDC80 NTS TNNT3 CKMT1B AURKB GRIN2A EZH2 CHRND GABRA3 OLFM4 CACNG1 SKA3 DTL EVPL LEF1 PIMREG LAMA3 OR56A3 CNR1 PAK3 NPHS1 KCNJ9 USH1G CLDN19 NCAPH GRM4 GPRC6A KIF2C PRC1 MUC5B MYH1 IGF2BP3 PRSS1 SKA1 XRCC2 KIF23 NKX2-5 CHRNB3 FXYD3 GAGE2A ADAMTS20 MLN CENPE MATN4 CSPG4 LHX4 EME1 HOXA3 TACR1 MTNR1B SPARCL1 SPINK1 PTGES OR2B6 CLVS2 HTR2C DNAJC6 CCNA2 SOST FABP6 EBF1 KIF5A KIFC1 EXO1 TMEM132A KRT86 E2F2 TNNC1 MDK GIP KIF14 FUT2 CPA1 CLSPN HOXD1 SHCBP1 RGS9BP CCNB2 SOHLH1 SCG2 GRP ADAMTS16 SST LPAR4 CYP17A1 DUOXA2 NLGN1 CCKBR GRM5 COL4A6 WDR62 CENPA SPC24 MYBPC2 CYP4F8 SYT8 BPIFB2 MMP9 MSLN CYP19A1 KCNU1 ASB5 GAST MDGA1 E2F8 ASB15 RBP2 GABRG2 SPP1 UBE2T HTR1D ASB16 GSC HTR1F CLVS1 TYRP1 WNK4 TK1 HJURP GHRHR GMNN FANCD2 CACNB4 ZWINT H3C2 MKI67 TOP2A CDH7 KIF18A PSMA8 E2F1 MCM2 STIL TPX2 GABRQ NOTUM H4C8 LHX3 CDC25C PLCH2 CDC25A MDGA2 OR51E2 UPK3A KIF1A CDC45 WNT6 LEP MAGEA1 TUBB4A SSTR5 REG3G STC2 MAD2L1 HOXA7 KCNH2 FGF20 ADAMTS18 LPAR3 NUF2 PLK1 HAPLN1 SLC2A5 EPHA10 CACNG4 WNT3A GNGT1 DNAH8 CHRNA3 DLX6 H2BC13 GNAZ PTPRN MAGEA3 RRM2 NOTCH3 ROBO1 KIAA0319 OPN4 CTRC TERT H2AC16 CSPG5 CCNE1 FOLR1 CCNF CD109 MMP1

Column: pone.0258797.s006.xlsx-all_score-node_name
Caption: (Fig 3B). The detailed scoring of genes in PPI by 11 algorithms was in **S6 Table**  (XLSX)  Click here for additional data file
Genes (655): GABRA2 RECQL4 CENPI OPRK1 CDH12 TRIM63 LCN2 KCNU1 ORC1 BUB1B GLDN HELLS CCNE1 KIF20A CNR1 HAVCR1 SNAP91 CDH10 NTSR2 SCNN1G FZD9 CD177 SKA1 PTPRN TACC3 DKK1 KRT12 SPHK1 SYT8 CEP55 NMNAT2 KIF23 ANLN ARHGAP36 SEMA5B HOXD1 NKX6-1 SCG2 CEL ENTPD3 CTSV FUT2 GALNT5 LY6K P2RY4 CKMT1B BDKRB1 GCNT3 PRC1 NCAPH PRAC2 CACNB4 REG1A CCNB2 CKAP2L UGT8 ERCC6L REG3A ROBO1 GABBR2 PSMA8 NKX2-5 UBL4B H2AC17 CRIPTO TRIM71 CDKN2A DMC1 GAGE1 GPRC6A OR51E2 DYNC1I1 FBXO43 GUCY2D PRND GABRQ RHO GABRA3 CACNA1B RHOV AQP10 TRIP13 LPL PBK NEB RYR2 CKB CDH7 MYH1 CHST6 DEPDC1B MUC5AC RBP2 HMGA2 BLM OIP5 TNNT2 SSX3 KISS1R MMP1 UGT2B11 CDT1 WNT3A PRSS1 H1-5 SOHLH2 FBXW10 RASGRF1 NRCAM ATP1A2 STMN1 BUB1 CTRB2 CDH8 MCM2 XRCC2 CTHRC1 MDGA2 MATN3 BRSK2 CDCA3 PIMREG FOXL2 H2AC11 GRIA2 EZH2 CDKN2C KCNN1 E2F8 COL9A1 CDCA5 TWIST1 NUF2 ADAMTS16 KIF2C VEGFD TNNI3 DSCC1 NOTUM ASF1B STAR SPINK1 WIF1 REEP2 UGT1A10 PTTG1 H2AC16 TUBA3C MELK LEP HOXD4 CACNA1S GIP SACK1D HOXA6 SMC1B HTR2C CDH17 MAGEA12 UBE2C PPEF1 EDN3 SEZ6L2 PSCA COL22A1 HS6ST2 CNNM1 CPA1 COL15A1 GRP SGO2 MAEL WDR62 TICRR RLN3 UPK3A MAPT TMEM132A GTSE1 PITX2 GP2 IBSP NDC80 COL11A1 MATN4 CTNNA2 GCG SLC2A5 HTR1B CENPU NLGN1 DUOXA2 ASIC1 UPK1A OLFM4 NUSAP1 SCN4A FGF19 SCN5A OR7C1 GPC3 DKK4 UBE2U EVPL AGTR2 AURKA CDC25A CDH18 SYT2 CNGB3 ASB11 OR13A1 FOLR1 HTR3A HCAR1 NRG2 TYR FANCB KCNJ6 MTNR1B GAD1 DLGAP5 RBM24 MUC13 ISL1 CCR3 NEK2 THY1 TRPC6 KIF14 LPAR3 CDH13 GABRG2 GAST DUOX2 MAGEA1 AURKB CHRNA3 GNAZ NTS MMP9 LYPD8 RACGAP1 MUC12 GNGT1 PCLAF GMNN SPARCL1 ACTN2 NEIL3 KIRREL2 ALOX15B KIF18B GSC POLQ ASPM HOXC5 CEACAM7 GRPR CHRNB2 UNC5D PLPP2 HS3ST5 ADAM23 KRT85 CYP11B2 GLP1R CHRM1 CENPF MUC5B RXFP4 FABP4 UHRF1 FGF4 FANCI IGF2BP1 CHGA CTRB1 H2AC25 KIF11 CYP4F8 CTSK DNAH8 ORC6 H2BC13 POU2AF3 MMP12 HTR1D CACNA1E CSPG5 DRD4 E2F1 ASB15 CDCA8 MAGEA3 CHRND PNLIP ADAMTS19 CD34 H3C4 GRIK2 MYH7B NTM SOST EXO1 UBD FABP6 LEF1 CDKN3 CDCA7 CYP17A1 LYPD1 GRM4 HOXA3 F2RL3 ADCY8 EFNA3 CDC6 MDGA1 BPIFB2 HOXC6 NPHS1 ZWINT FOXH1 FXYD3 APOA4 CNGB1 SIX2 SSTR5 CDH9 ADRA1D MND1 TBX4 RGSL1 INSM1 FABP7 CLVS2 EBF1 H4C8 LPAR4 SCN1A E2F2 GRIN2A PLK4 CAPN9 HS3ST4 GAL3ST1 DNAJC6 SPC24 CENPL FZD10 RGS20 GABRB1 TDRD5 HOXC4 CHRNB3 FANCD2 CCNE2 BIRC5 USH1C ACAN OR51E1 EYA1 CACNA2D3 MMP13 EME1 CENPK NEFL DIO2 SFN HTR3B KIFC1 LYZ MLANA BMP7 SYN3 MEPE H2BC9 TNNI2 NCAPG USH1G GUCA2A ALPI ALDH3A1 UGT1A7 ASZ1 CALCA CDK1 SLC6A17 CCKBR CDH24 GNG4 CRH EGF PROK1 TP73 KIAA0319 TUBB3 NDST4 MLN DEPDC1 E2F7 STARD6 DUOX1 QRFPR LGI3 KCNE5 SIX1 NKX3-2 HMMR GHRHR NPFFR2 RAD54L CD109 TUBAL3 RAD51AP1 INPP5J KREMEN2 CER1 KCNH6 TUBB4A MUC15 WNK4 KIF15 PCSK1 H3C12 LHX8 SPTA1 CRHR1 MSLN AQP6 MDK ALPG WNT6 PLK1 GAD2 STIL HJURP H3C8 ITPKA CKMT1A CDC7 DNAH3 MUCL1 PITX1 CELA3B CLCNKA COL4A6 SBSPON TPX2 KRT81 CCL26 TROAP MYH13 SOSTDC1 H4C5 COL2A1 TK1 SHCBP1 CHAF1B KRT86 ASB5 TTK KCNQ3 HPSE2 SERPINB3 APLN DTL ECT2 SCG3 GINS1 PACSIN1 BCAN HAPLN1 SERPINB4 AQP8 CENPM CAP2 ARHGAP40 COMP KRT20 TERT MYCN OR1F1 MAD2L1 BRS3 CCNA2 KEL MKI67 MMP11 TRDN OR2B6 HOXB13 GRM5 FGF20 LIN28A CCL25 KCNJ9 ADAMTS20 COL24A1 AMH RGS9BP AKR1B10 GRIK4 BSND NMB DDX4 ARHGEF39 EPHA10 VGF CACNG4 TYRP1 COX4I2 SSTR3 MYBL2 GAGE2A KCNH2 MSH4 PMEL GPR119 RDH8 H2AC13 BAGE5 CDCA2 SPC25 SGO1 HTR1F FUT9 OPN4 ARHGAP11A KIF1A REG1B KLK3 CDC25C SI SOX2 CSPG4 PIF1 PLCH2 PTGES SPP1 MCM10 CCNF GRIN1 B3GALT1 CENPA CLPS TACR1 HASPIN COL7A1 RAD51 LRFN2 CHRNA1 PKMYT1 NMRK2 CSAG1 H2BC26 CLDN18 ARHGAP11B MYBPC1 UBE2T EPHB2 OR8G5 DLX5 KLK2 GPC2 REG3G CLSPN ADAM12 RRM2 STOML3 PAK3 CDC20 IGF2BP3 COX6B2 SKA3 ASPHD1 POU2AF2 LAMA3 CLVS1 STC2 DAND5 OCA2 FOXM1 SH3GL3 CTRC TOP2A ADIPOQ EPHA5 H3C2 CLDN19 ADAMTS18 PTGDS PTH2R LHX4 FBXL16 UNC5A DLX6 TAC3 DCC CDC45 KIF5A ALDH3B2 CYP19A1 HOXA7 LY6H SOHLH1 CXCL5 MSI1 AP1M2 PRDM9 AFP CELA3A NEFM TNNT1 CCNB1 ARHGDIG KIF4A CHGB AMBN FGF3 KIF18A LHX3 CENPW HOXC9 MAPK12 TRIM50 CBX2 CHST5 ADRA2C NOTCH3 CACNG1 SSX2B OR2H1 PRSS21 UTS2R TNNC1 PPFIA4 MYBPC2 ASB16 HOXD3 ADM2 DIAPH3 SST TNNT3 CENPE MSH5 GAL RBFOX1 MMP10 PTGFR GUCY2C TRAIP PPY OR56A3

Column: pone.0258797.s006.xlsx-TOP10-Unnamed_0
Caption: (Fig 3B). The detailed scoring of genes in PPI by 11 algorithms was in **S6 Table**  (XLSX)  Click here for additional data file
Genes (10): ERCC6L SPC25 CENPK SGO2 SKA1 DYNC1I1 CENPI CENPL ZWINT SPC24

Column: pone.0258797.s006.xlsx-TOP10-Unnamed_3
Caption: (Fig 3B). The detailed scoring of genes in PPI by 11 algorithms was in **S6 Table**  (XLSX)  Click here for additional data file
Genes (10): SPC24 CDCA5 SGO2 TAC3 ERCC6L QRFPR LPAR4 PTGFR OPN4 ZWINT

Column: pone.0258797.s006.xlsx-TOP10-Unnamed_6; pone.0258797.s006.xlsx-TOP10-Unnamed_9
Caption: (Fig 3B). The detailed scoring of genes in PPI by 11 algorithms was in **S6 Table**  (XLSX)  Click here for additional data file
Genes (10): CDC20 BUB1B BUB1 CCNB1 CCNB2 GNGT1 AURKB PLK1 CCNA2 CDK1

Column: pone.0258797.s006.xlsx-TOP10-Unnamed_12; pone.0258797.s006.xlsx-TOP10-Unnamed_21
Caption: (Fig 3B). The detailed scoring of genes in PPI by 11 algorithms was in **S6 Table**  (XLSX)  Click here for additional data file
Genes (10): AURKB CCNA2 CDC20 CCNB2 BUB1 BUB1B CDK1 CDCA8 PLK1 CCNB1

Column: pone.0258797.s006.xlsx-TOP10-Unnamed_15
Caption: (Fig 3B). The detailed scoring of genes in PPI by 11 algorithms was in **S6 Table**  (XLSX)  Click here for additional data file
Genes (10): PLK1 MMP13 H2BC9 CHRM1 PAK3 NOTCH3 MMP9 LAMA3 EPHB2 BCAN

Column: pone.0258797.s006.xlsx-TOP10-Unnamed_18
Caption: (Fig 3B). The detailed scoring of genes in PPI by 11 algorithms was in **S6 Table**  (XLSX)  Click here for additional data file
Genes (10): LAMA3 TACR1 BCAN PLK1 CHRM1 NOTCH3 EPHB2 ACAN MMP9 MMP13

Column: pone.0258797.s006.xlsx-TOP10-Unnamed_24
Caption: (Fig 3B). The detailed scoring of genes in PPI by 11 algorithms was in **S6 Table**  (XLSX)  Click here for additional data file
Genes (10): H2BC13 CDK1 PLK1 CCNA2 EPHB2 PAK3 CDC20 TACC3 DLGAP5 CCNB1

Column: pone.0258797.s006.xlsx-TOP10-Unnamed_27
Caption: (Fig 3B). The detailed scoring of genes in PPI by 11 algorithms was in **S6 Table**  (XLSX)  Click here for additional data file
Genes (10): MMP9 GPC3 PAK3 EPHB2 PLK1 EGF MMP13 NOTCH3 BCAN CHRM1

Column: pone.0258797.s006.xlsx-TOP10-Unnamed_30
Caption: (Fig 3B). The detailed scoring of genes in PPI by 11 algorithms was in **S6 Table**  (XLSX)  Click here for additional data file
Genes (10): BCAN PAK3 MMP9 CHRM1 GPC3 EGF NOTCH3 DLGAP5 PLK1 EPHB2
